Gene lists read by software from the paper's tables and supplementary files (Rummagene). Names were converted to human gene symbols, whatever the organism studied; row order is not kept.

Genes (12): CDH11 CALCR SOST CTSK COL1A1 SPARC PTH1R PDPN IBSP OSCAR BGLAP MEPE
Column: ijms-25-12724.nxml-Table_1-Gene_Symbol

Paper: PMC11641114
